Paper: PMC7381501
Source: Rummagene, which extracts columns of genes from supplementary tables. Genes are given as human symbols even where the study used another organism, and not in the table's order.

Column: main.nxml--Unnamed_0
Caption: 7 with both platforms. Median timeframe between sample collections was 12 weeks (IQR 2.5–64.3) (**Table 2**)  Concordance of next-generation sequencing (NGS) between blood and tissue for the 10 most common alterations in the cohort. The 10 most common alterations in decreasing frequency were the following: TP53, PIK3CA, ERBB2, ESR1, MYC, EGFR, FGFR1, CCNE1, NF1, and ARID1A. Notably, the 80% agreement for EGFR was confined to wild-type cases, while 95% of the samples classified as mutated through ctDNA were wild-type based on tissue biopsy. Blood and tissue NGS from paired patient samples were compared using Cohen kappa values with >0.7 indicating very high concordance and >0.5 indicating moderate to high concordanceTP53PIK3CAERBB2ESR1MYCEGFRFGFR1CCNE1NF1ARID1A
Genes (10): ARID1A, CCNE1, EGFR, ERBB2, ESR1, FGFR1, MYC, NF1, PIK3CA, TP53
